Paper: PMC9098829
Gene lists read by software from the paper's tables and supplementary files (Rummagene). Names were converted to human gene symbols, whatever the organism studied; row order is not kept.

Column: fendo-13-867600.nxml--Gene_Symbol
Caption: first 10 hub genes with the highest value were screened by Cytoscape (v3.9.0) ( **Table 4**)  Top 10 in network ranked by MCC methodMAPK3MAPK1FOXO3BCL2L1RB1CDKN1B RAF1TSC1DAPK1ITPR1
Genes (23): BID, RB1, CAMKK2, DAPK1, BCL2L1, ITPR1, BAX, MAPK1, RAB33B, FKBP1A, MAPK3, GABARAPL2, RAF1, BAG3, NPC1, FOXO3, HGS, CXCR4, DRAM1, CDKN1B, CANX, TSC1, CHMP4B

Column: fendo-13-867600.nxml--Gene
Caption: first 10 hub genes with the highest value were screened by Cytoscape (v3.9.0) ( **Table 4**)  Top 10 in network ranked by MCC methodMAPK3MAPK1FOXO3BCL2L1RB1CDKN1B RAF1TSC1DAPK1ITPR1
Genes (9): DRAM1, NPC1, ITPR1, RAF1, RB1, TSC1, HGS, CAMKK2, BAX

Column: fendo-13-867600.nxml--Gene_1
Caption: first 10 hub genes with the highest value were screened by Cytoscape (v3.9.0) ( **Table 4**)  Top 10 in network ranked by MCC methodMAPK3MAPK1FOXO3BCL2L1RB1CDKN1B RAF1TSC1DAPK1ITPR1
Genes (14): BAG3, FOXO3, GABARAPL2, CXCR4, MAPK3, DAPK1, BCL2L1, CHMP4B, FKBP1A, RAB33B, CANX, CDKN1B, BID, MAPK1

Column: fendo-13-867600.nxml--Gene_ID
Caption: first 10 hub genes with the highest value were screened by Cytoscape (v3.9.0) ( **Table 4**)  Top 10 in network ranked by MCC methodMAPK3MAPK1FOXO3BCL2L1RB1CDKN1B RAF1TSC1DAPK1ITPR1
Genes (9): MAPK1, ITPR1, RB1, DAPK1, MAPK3, CDKN1A, TSC1, FOXO3, BCL2L1

Column: DataSheet_2.xlsx-Sheet1-Unnamed_1; DataSheet_2.xlsx-Sheet1-Unnamed_3
Caption: Click here for additional data file
Genes (10): RAF1, MAPK1, FOXO3, BCL2L1, CDKN1B, DAPK1, MAPK3, RB1, ITPR1, TSC1
